Paper: PMC10740436
Source: Rummagene, which extracts columns of genes from supplementary tables. Genes are given as human symbols even where the study used another organism, and not in the table's order.

Column: animals-13-03853.nxml--Gene_Names
Caption: their biological processes, cellular components, and molecular functions. This analysis was evaluated using UniProtKB/Swiss-Prot (**Table 2**)  Nominated proteins based on biological process, cellular components, and molecular functions involvement using UniProtKB/Swiss-ProtRGS22APOETRIP12UBAC1APOC1APOA2SLC5A5MRPS30PEAK1TNK2FRAT1TAOK1RBM18DNAJC16PIGRA1BGFETUBPHLPP1NRG1RNF213CACNA1D
Genes (21): NRG1, PHLPP1, FETUB, A1BG, SLC5A5, MRPS30, TRIP12, UBAC1, RGS22, PIGR, APOC1, APOE, RBM18, TAOK1, PEAK1, CACNA1D, APOA2, TNK2, RNF213, FRAT1, DNAJC16
